Paper: PMC10545860
Gene lists read by software from the paper's tables and supplementary files (Rummagene). Names were converted to human gene symbols, whatever the organism studied; row order is not kept.

Column: DataSheet_1.docx-1-Genes
Caption: S100 ( Figures 2I–N ). The whole tumor areas were negative for p40 ( **Supplementary Figures 1A, B**)  Click here for additional data file
Genes (7): ZNF2 CASP2 MSH2 MAP4K3 SLC7A8 BIRC3 STT3A
